Paper: PMC9338431
Source: Rummagene, which extracts columns of genes from supplementary tables. Genes are given as human symbols even where the study used another organism, and not in the table's order.

Column: evac104.nxml--Gene
Caption: numt fragments containing a total of 21 genes that contain intact mitochondrial reading frames (**table 2**)  The Number of Synonymous and Nonsynonymous Substitutions, Together with Relative dN and dS Measures, Between Protein-Coding Genes Residing in the numt Fragments and Their mtDNA HomologsND3ATP8ATP6COX3ND4LND2COX1ND4ND5COX2CYTB
Genes (11): MT-ATP6 MT-ATP8 MT-CO1 MT-CO2 MT-CO3 MT-CYB MT-ND2 MT-ND3 MT-ND4 MT-ND4L MT-ND5
